Paper: PMC6659248
Source: Rummagene, which extracts columns of genes from supplementary tables. Genes are given as human symbols even where the study used another organism, and not in the table's order.

Column: 12881_2019_850_MOESM1_ESM.docx-0-Gene
Caption: 54 inherited eye disease genes panel, which includes four prevalent nsOCA genes: TYR, OCA2, TYRP**1**  The list of 54 genes causing hereditary eye diseases. (DOCX 19 kb)
Genes (52): BLOC1S3, AP3B1, IQCB1, ARL6, INPP5E, BLOC1S6, TRIM32, BBS9, PCDH15, BBS10, TYR, GPR143, AHI1, BBS2, RPGRIP1L, TTC8, HPS3, TMEM216, USH1G, BBS7, BBS12, CC2D2A, HPS1, CDH23, WHRN, USH1C, MITF, CEP290, USH2A, CLRN1, SLC45A2, KIF7, KIF21A, OFD1, HPS5, DTNBP1, ARL13B, TUBB3, HPS4, NPHP1, MKS1, TMEM67, NPHP4, MYO7A, BBS1, SDCCAG8, MKKS, BBS5, TYRP1, OCA2, BBS4, HPS6
